Gene lists read by software from the paper's tables and supplementary files (Rummagene). Names were converted to human gene symbols, whatever the organism studied; row order is not kept.

Genes (6): POLR3G, C4A, POLR3H, C9, BBS9, C3
Column: fmolb-10-1266156.nxml-TABLE_1-No

Genes (6): VEGFA, AKT1, PPARA, MAPK14, KDR, PTGS2
Column: Table3.DOCX-0-Gene

Paper: PMC10830801
